Paper: PMC1262712
Gene lists read by software from the paper's tables and supplementary files (Rummagene). Names were converted to human gene symbols, whatever the organism studied; row order is not kept.

Column: 1471-2164-6-137.nxml--Name
Caption: the groups relative to the functional representation within the human proteome (Table 1, ref. [**2**)  Functional classification of NF-κB-dependent genesX57522TAPBPNK4KCNG1ITGB5GPR49CHRNB4F2RL1AQP3IkBeBCL30.001067TRAF1TRAF3IkBaPTGS2PPP1R3CDUSP4PTGESNF-kB1RELBNFKB2RELIRF1TRIM16HG371-HT26388TNIP1/Naf-1PLAUOLFML2AHBE1chimericDLX2TransgelinIFI35MVP
Genes (26): IL27RA CXCL8 CLEC11A BIRC2 PSMB8 PSMB9 HES1 TNFAIP3 CYB5A IFNGR2 EFNA1 TIMP2 SOD2 SLC7A2 IL6 BID ICAM1 KLRC2 GFPT2 GCH1 CD83 KLRC3 ECE1 TNF CCN2 SDC4

Column: 1471-2164-6-137.nxml--Name_1
Genes (27): NFKB2 IL32 BCL3 KCNG1 TRAF1 PPP1R3C CHRNB4 HBE1 AQP3 F2RL1 ITGB5 TRAF3 RELB PLAU IRF1 DLX2 NFKB1 TAPBP MVP PTGS2 IFI35 PTGES REL TRIM16 OLFML2A DUSP4 LGR5
